Paper: PMC3229715
Source: Rummagene, which extracts columns of genes from supplementary tables. Genes are given as human symbols even where the study used another organism, and not in the table's order.

Column: 1471-2164-12-527.nxml--Gene
Caption: The overall role of miRNAs is to repress mRNA and protein expression [**2**]  Candidate gene targets identified in this studyBAI3GKSLC23A2GTDC1CNR1FAM134BHS2ST1MYT1LNCAM1TMEM135ATP8A1KCNAB1PTPRDRASA1REEP1SNCAA2BP1ASTN1
Genes (18): ADGRB3 ASTN1 ATP8A1 CNR1 GK HS2ST1 KCNAB1 MYT1L NCAM1 PTPRD QTMAN RASA1 RBFOX1 REEP1 RETREG1 SLC23A2 SNCA TMEM135
